Paper: PMC11707432
Source: Rummagene, which extracts columns of genes from supplementary tables. Genes are given as human symbols even where the study used another organism, and not in the table's order.

Column: CNS-31-e70206.nxml-TABLE_1-Gene
Genes (17): PTPN11, IFNG, MPO, TNF, IL2RA, CSF3, IL6, FCGR3A, CRP, KIT, JAK2, FCGR3B, IL2, ALB, HSPA4, JAK3, IL3
